Paper: PMC6935414
Gene lists read by software from the paper's tables and supplementary files (Rummagene). Names were converted to human gene symbols, whatever the organism studied; row order is not kept.

Column: v1.xml-Table_2-Observed_Variable
Genes (6): ALAS2 ALLC CRYBG1 FN1 MMP11 SDCBP
